Source: Rummagene, which extracts columns of genes from supplementary tables. Genes are given as human symbols even where the study used another organism, and not in the table's order.

Genes (7): RNF128, RNF130, RNF133, RNF149, RNF150, RNF43, ZNRF3
Column: 41586_2022_5235_MOESM7_ESM.xlsx-Figure_4e-Unnamed_0

Paper: PMC9534761
